Paper: PMC10976349
Source: Rummagene, which extracts columns of genes from supplementary tables. Genes are given as human symbols even where the study used another organism, and not in the table's order.

Column: ao3c09468.nxml-Table_2-5Py; ao3c09468.nxml-Table_2-9Py
Genes (5): C2 C3 C4A C6 C7

Column: ao3c09468.nxml-Table_2-Unnamed_6
Genes (5): C2 C3 C4A C5 C6

Column: ao3c09468.nxml-Table_2-Unnamed_8
Genes (6): C2 C3 C4A C5 C6 C7
